Paper: PMC9195101
Source: Rummagene, which extracts columns of genes from supplementary tables. Genes are given as human symbols even where the study used another organism, and not in the table's order.

Column: fimmu-13-906435.nxml--Gene
Caption: for qRT-PCR analysis based on the obtained fragments from the original transcriptome (shown in **Table 2**)  Primers and sequences in the experimentsβ-actinACOX1ACOX3ACACAECHS1FASNATP5BAGPAT4LPGAT1ACHEGpdh1CYP1A1CYP15A1GSTT1GPX3GPX4HSP70
Genes (8): GSTT1, AGPAT4, GPX3, GPX4, CYP1A1, HSPA1A, ACHE, LPGAT1
